Gene lists read by software from the paper's tables and supplementary files (Rummagene). Names were converted to human gene symbols, whatever the organism studied; row order is not kept.

Genes (10): CD38 CD81 PTPRC NCAM1 SDC1 CD44 CD19 CXCR4 CD86 CD69
Column: pore-30-1611882.nxml-TABLE_2-Cell_surface_marker

Paper: PMC11527611
